Paper: PMC10519835
Source: Rummagene, which extracts columns of genes from supplementary tables. Genes are given as human symbols even where the study used another organism, and not in the table's order.

Column: ehpm-28-051-s001.docx-0-MCC
Caption: Additional file 1: Figure 1S. Standardized comparison of significant DEGs. (A) Boxplot of DEGs before normalization. (B) Standardized boxplot. Figure 2S. The chord diagram of DEGs GO analysis. Figure 3S. PPI network analysis for 53 DEGs. Table 1S Top ten hub genes obtained by five algorithms of Cytohubba. Table 2S Mineralogical composition of PM2.5. Table 3S. Concentrations of PAHs (µg/kg) in PM2.5 from biomass combustion
Genes (10): CXCL8, IL1B, IFI35, PTGS2, MX1, IL1A, MX2, CCL2, JUN, IL6

Column: ehpm-28-051-s001.docx-0-DMNC
Genes (10): JUN, CCL2, CASP1, USP18, MX2, CXCL8, IL1A, HMOX1, RTP4, PTGS2

Column: ehpm-28-051-s001.docx-0-MNC; ehpm-28-051-s001.docx-0-Degree; ehpm-28-051-s001.docx-0-EPC
Genes (10): IFI35, JUN, IL1B, PTGS2, CXCL8, MX1, IL1A, MX2, IRF7, IL6

Column: ehpm-28-051.nxml--Unnamed_0
Caption: In addition, five hub genes, JUN, CXCL8, MX2, IL**1**  The Expression of Hub Genes in PM2.5 by Literature SearchSampleJUNCXCL8IL1APTGS2MX2
Genes (5): IL1A, MX2, JUN, PTGS2, CXCL8
